Paper: PMC12072832
Gene lists read by software from the paper's tables and supplementary files (Rummagene). Names were converted to human gene symbols, whatever the organism studied; row order is not kept.

Column: jcm-14-02957.nxml-Table_3-Biomarker
Genes (7): FGF23, NPPB, ESM1, BMP10, FABP3, GDF15, MYBPC3
